Gene lists read by software from the paper's tables and supplementary files (Rummagene). Names were converted to human gene symbols, whatever the organism studied; row order is not kept.

Genes (11): ADA2 ATXN7 ATXN7L3 CHD1 SGF29 TADA3 TAF10 TAF12 TAF5 TAF6 TAF9
Column: fpls-06-00865.nxml--Yeast
Caption: ADA2, ADA3, and SGF29. This module is completely conserved in several photosynthetic organisms (Table **1**)  Composition of SAGA complex in plantsGCN5/PCAFADA2bADA3SGF29/STAF36NDSPT20/FAM48ASTAF65/STAF65γSPT3ADA1/STAF42TRRAPTAF5LTAF6LTAF9TAF9bTAF10TAF12USP22ATXN7L3ENY2ATXN7

Genes (12): ATXN7 ATXN7L3 ENY2 NDP TADA3 TAF10 TAF12 TAF5L TAF6L TAF9 TRRAP USP22
Column: fpls-06-00865.nxml--Human

Paper: PMC4604261
